Paper: PMC10537393
Gene lists read by software from the paper's tables and supplementary files (Rummagene). Names were converted to human gene symbols, whatever the organism studied; row order is not kept.

Column: polymers-15-03792.nxml--Gels
Caption: of the composition were carried out, and six gels were prepared, as reported in **Table 2**  Gels compositionG1G2G3G4G5G6
Genes (5): BAG6, GPANK1, C6orf47, CLIC1, PRB3
